Paper: PMC10245500
Gene lists read by software from the paper's tables and supplementary files (Rummagene). Names were converted to human gene symbols, whatever the organism studied; row order is not kept.

Column: 40001_2023_1148_MOESM5_ESM.xlsx-Supplementary_Table-Nearest_gene
Caption: associated with exposures except for vigorous physical activity and heavy physical work (P < **5**)  Additional file 5: Table S1. Genetic instruments in relation to pelvic organ prolapse
Genes (1341): CD40, ARVCF, TBX15, PRR20A, PNPLA3, SLC24A3, KCNQ1, JCAD, MAD1L1, GCKR, PAX2, OLA1, FAM120A, SVEP1, RIMS1, ACMSD, MECOM, SLC30A8, CLN8, UHRF1, PDGFC, LRP1B, BCL2, NOX3, TFAP2D, IKZF4, PLEKHG1, UBE2L3, USP16, GRID2, ZNF521, ZNF652, LARGE1, CTRB2, EBF2, SSPN, DNAJC19, TANC2, CDKN1B, RC3H2, MITF, ADCY2, ZNF831, HERPUD1, CDH13, CSF1, MPHOSPH9, KCNJ3, INSIG2, PECAM1, NKD1, ATP5MC1, CMTM6, TPRA1, SIK2, NUP93, C2, CDK6, PDP2, THBS2, PODXL, SENP2, CLXN, TSNARE1, CHD3, CTNND2, RGS12, RNLS, NEDD1, SLC35D2, GNAO1, SLC22A23, KCNC4, MSL2, FBN2, GIGYF2, CACNA2D3, CELF2, LRP8, TRPC3, CPS1, ROPN1, GALNT18, PIK3C3, DENND2A, EP300, TEX35, PKHD1, PPA2, ZFP64, HTR1A, MLF1, SEMA4A, SPEG, RAI1, EXD1, FOXK1, NFAT5, PLCL2, ABCB10, POU5F1, HAUS6, TLE4, ORC3, ADH1B, PPP4R1, NUP210L, ERBB4, ZFP36L1, TBX18, IL20RA, SYT1, SMARCA2, ALKAL2, KRTAP5-6, ZNF23, CLCNKA, ZMIZ1, FBRSL1, PDE1C, ESRRG, XPR1, NPR3, DCST2, LPL, CLPTM1, PDILT, LEF1, NEDD4L, NGF, ZNF692, PHF20L1, MT1X, IL20RB, CDK14, KCNH1, NAA16, TRMT61A, ATXN7, CYRIB, CETP, NRIP1, NMT1, FSHB, ADAMTS8, LAMA2, ITGB5, ZMAT2, LRCH1, SDK1, DPF3, PRMT5, LY86, FRK, LMAN1L, KLF17, PHF21A, SNX29, HHLA2, RGS6, ABCG8, SLC22A3, ADH1C, METTL15, LIPG, C12orf75, HIP1, TMEM176A, ARHGAP26, PIK3CG, OR5M8, POU6F2, BEND3, ODAD2, DOCK6, SCN2A, LHFPL2, STOX2, SORCS3, PRKAG2, SALL3, INSR, REEP3, NOL4L, EML2, ETS1, BANP, ZMIZ2, WAC, LTBP2, THADA, CYP2E1, PPP2R2D, ZPLD1, FAM13A, NFKBIA, LRFN2, TFCP2L1, ELAVL2, GDF15, SHROOM3, PPP1R3C, USP50, APBA1, SPMIP2, OLFM4, NAA38, ELOVL7, NAB1, C4orf33, ARHGAP42, HIGD1B, FGF9, NUPR1, IGFBP3, SLCO3A1, CAMK2B, DEPDC1, ZFAND2A, FAM76B, SOX11, ABCA8, ATP2B1, KLHL1, GLI2, HMGB1, KLF3, ABHD17C, EYA1, PIN1, FHL5, DCPS, IFT140, VEGFA, KCNJ11, PPP2R1B, CWC22, TSN, SIK1, AGBL2, ATP12A, GRP, NOTCH2, BUD13, MME, ZNF804A, MACROD1, MERTK, FN1, PHB1, CLINT1, COL4A1, FOSL2, GMDS, ADH5, PDHX, SIRPB2, BTNL2, HNF1A, PTPRO, VGLL2, DAPK1, TRIM29, MYO1H, PHIP, ZNF608, AOC1, MLXIPL, PAWR, CCDC34, PLEKHA1, STX1A, ADCY3, AMIGO1, CCND2, PREX2, PDE10A, TBL2, CASZ1, LHFPL3, SLC12A3, WDR64, LDAH, CCDC33, ASXL3, RORA, RIOK3, SIK3, PABPC4, CEP68, HNF4G, MAP2K7, CCT6B, OTOL1, JAZF1, SKIC2, MAP3K19, DUSP1, GPAM, NFIB, INAVA, MYRFL, BAG3, TMEM18, CBX5, UBASH3B, ZNF169, GPC5, LONRF2, FAM241B, LACTB, GULP1, SREBF1, SYT8, TECTB, TET2, GNB1, ATXN7L1, GNPDA2, DLG4, SPTLC3, GNB5, NLRC5, CCND1, TBC1D19, INHBC, IGF2, SNTB2, RIMKLB, LINGO2, RBMS1, ZC3H12C, FOXO3, POR, FOXC1, PEMT, SYNDIG1L, GALNT2, MPI, ANK1, HLA-C, ZBTB38, EHBP1, STARD3, IGF2BP2, ZDHHC5, RAB11FIP5, TLR4, POLI, DNM3, CSMD1, ADO, DMRTA1, CDC123, BCL7C, HHIP, MED13, SOX6, EIF2AK4, PTPRF, BLTP3A, SPRED2, WHRN, ONECUT1, CFDP1, PGPEP1, CCDC170, PENK, EIF4G1, SPI1, ACE, WDR7, GRIFIN, EXOC6B, TCEA2, SLMAP, SLC25A37, LUZP2, DBH, SOX2, IL17REL, GRID1, CYP46A1, TTC29, LRRN2, SLC35C1, LSAMP, ZBTB46, AKAP6, HORMAD2, RALY, HDAC9, PRR16, PKNOX2, PHACTR1, TRIM66, RBFOX1, PDIA6, NT5DC2, ZNF438, GLYAT, GALNTL6, MACO1, NTF3, ACSL1, MYO16, SEC16B, EFNA5, USP36, NCALD, PDE3A, SRGAP3, APOA5, QTGAL, ZCCHC14, PPP1R3B, NOVA1, AEBP2, STAB1, ASB18, PSKH1, NOS3, JADE2, MIX23, ACVR1C, SUPT16H, FGF5, YWHAQ, PLXND1, GSK3B, PLPPR2, BAHCC1, SEMA6D, ZNF462, OGFRL1, ANKH, EFCAB13, NT5C2, PLEC, TNK2, COQ5, JPH2, ITGA9, AHRR, CHORDC1, LRRC10B, SCYL1, ATP10A, LRRTM4, XPO1, PHTF2, SMARCAD1, ATG5, TRIB1, CLPB, ATP23, DCC, GLI3, HOXC4, VSTM2A, PTGFRN, SMAD6, TTC39B, TDRD5, CRY2, HAUS8, SNX6, LDLR, SH2B3, IMP3, TSC22D2, HMG20A, FOXP1, MED13L, NYAP1, ZNF648, PATJ, EVX1, ATF7IP, SAMTOR, EBF1, KMT5B, MARK3, CEBPB, KDM4B, RBPJ, MCTP2, PPIP5K2, MAGI1, KLF7, FRRS1L, ERGIC3, MACROD2, DCDC1, TNS2, BMP6, HFE, DGKB, GNAS, ABCA1, ZFYVE1, MAPK4, TERT, FBXW2, CENPC, MET, RSRC1, SLC2A2, DACH1, QPCT, PCGF3, FGD5, SMG6, NCAPG, TPM2, BTN3A2, PCNX3, NEUROG3, PIGV, TRABD2B, BTBD3, ULK4, UBE2I, TMPRSS15, FARSA, CDH9, PLCE1, FBXL13, FTO, AGT, DIAPH1, ATAD2B, STON1-GTF2A1L, CEP192, SLC14A2, FOXN3, NKX2-8, AGTPBP1, PDE4D, TMTC2, LRMDA, ACVR2A, CBLC, FAM222A, MARCKS, MRAS, PRC1, LPA, FES, ST6GAL1, HCAR2, EPHA5, EDNRA, EXOC4, KCNJ2, PCMTD2, PARP11, CNRIP1, CELA2B, RIN1, PRDM6, ADGRL3, ABCB9, TBC1D1, DR1, CRYGS, RIT2, NR2F1, GAPVD1, LRFN5, LPP, EDN1, SRSF6, THAP9, CYRIA, TNRC6A, TSHZ3, BCAS3, EMSY, MYPN, WDR27, CRHR2, ZBTB42, TENM3, RGMB, NKX2-2, FERMT1, NPC1L1, KCNK17, HIVEP3, PCDH9, DDX31, CABCOCO1, CDC42BPA, NRXN1, NCAM2, MARK4, ITPR2, GML, ESR1, ADCY5, C12orf71, NKX2-6, DNAJC13, KIF5B, LMX1B, TBX2, TIMD4, SLC12A8, CEP170, WNT3A, MCF2L, FRS2, MYO1C, BCL3, PPL, C1GALT1, NOX4, ARHGAP24, MMRN1, SFI1, C1orf105, VAC14, RNF144B, SCARB1, TBR1, CTAGE1, GIPR, COL21A1, GLCCI1, NAT2, DCP2, BNC1, RIMS2, SYNPO2L, MAFB, MYH9, ZFAT, DAZL, PEPD, PLEKHH1, PRKD3, SLC7A7, SFXN2, GDF2, PKN2, DOK7, E2F3, SYT13, PDE5A, CUX1, IRAG1, BPTF, GIN1, MRPL23, HLA-DQA2, USP38, ERG, IRX1, APOB, KLHL42, KCNG2, LRRC34, NRCAM, PPARGC1A, CUBN, FRYL, INTS9, RCC1, UBE2E2, SNTG1, LONRF1, PPARG, TMEFF2, SPTSSB, PITPNC1, TOP3A, DNAH2, FUT2, VWC2L, SLX4IP, MTCH2, GHR, DIPK2A, NFATC4, CHST9, CADM3, CAMKMT, STIM2, DCAF4, TOP1, KCNIP4, ACTN1, GFPT1, MYC, CENPW, MBNL2, CMIP, SON, HOXC13, SPOCK1, TDRD15, GLIS3, VLDLR, MRC2, NUP205, KCNN2, RAPGEF2, FANCL, FIGN, BCAR3, MEF2C, UBXN2B, ELF1, ARHGEF26, CSGALNACT1, LMCD1, CALN1, ARHGEF2, ABCG2, CITED2, HCN4, KANK1, JARID2, USP3, TG, MDFIC, RSPO3, USP35, PMFBP1, TENM4, MST1R, YEATS2, EYS, SZT2, RNF32, RREB1, PTPRJ, MEF2A, CILP2, MSANTD1, SNX13, SPECC1, ARHGEF3, SMARCA4, HTT, RFX3, SAMD9, MEIS1, CENPP, CSNK1G2, CYP1A1, MAP9, RORB, CD164, ABCA13, SGIP1, NMU, INPP5A, EVA1C, IPO11, CPNE4, RBM6, MTNR1B, RSL1D1, RYK, SNX16, ARL15, OASL, TGFB2, DNMT3A, RASGRP1, CDH8, HMGA2, USP44, JAG1, SEC23A, CTNNA2, PALLD, DNAH11, NFE2L3, CYTIP, FHL2, PHF13, ATP2A1, LMNA, CSNK1G3, PAX8, SPRY4, COP1, EVI5, EDEM3, MOGAT2, HAAO, LIMA1, MAN2A1, MED27, YTHDF3, KNDC1, PDE1A, AKAP13, TLE1, UBAP1, ARHGAP39, KLF12, MSRA, IRF8, IRF6, ARB2A, SDCCAG8, DAGLB, COX4I2, P2RY1, EGFL7, TCF7L2, MAML3, STEAP1, KLF9, CWF19L2, GATA4, SLC22A1, RERE, STXBP5, SIX1, POC5, ZFP36L2, PPP4R3B, DYNC2LI1, DCAF16, ZPR1, R3HDM2, PREX1, MSC, SNTG2, PLEKHA7, TRANK1, LINGO1, TMEM154, ZNF318, ABO, CPEB4, DYDC2, ZFHX4, B3GLCT, HES7, CCDC68, THSD4, CEACAM20, NUDC, ENPEP, LTK, DAB1, CLDN7, RABGAP1L, STMN3, DMGDH, GPRC5B, DEUP1, DOT1L, CDKAL1, MXD4, MTMR3, GPIHBP1, HTR2A, FPR3, HDAC7, POU2F1, AFF1, C2CD4A, STMND1, ZNRF3, C1orf21, RUNX1T1, PLTP, SNX5, FLRT2, HGFAC, CLCN6, ICOS, ARID1B, ZNF646, SLC15A2, PGS1, RALGAPA1, PACRG, GP2, TMEM182, CADM1, POLR1A, MYLIP, SCGN, ITGA1, TM6SF2, SLC17A6, PRIMA1, TEAD1, CRHR1, RNF130, AHR, USP24, BRD1, MICAL3, ZBED3, BOP1, TWIST2, RBBP5, SKI, ARPP21, COPRS, ACTBL2, PDE4C, DOCK10, SWAP70, HTRA1, GIP, CACNA1D, LCAT, IGSF23, ZFPM2, CDK2AP1, CPNE3, PPARA, CD46, ARMS2, KIF4B, HSD17B12, ADRB1, SP4, NEGR1, KAT2B, ZC3HC1, SLF2, NPW, WSCD2, DCAF12, ARHGAP15, OSR1, NUDT12, RWDD3, BCDIN3D, PPP4R3A, PPP2R5A, TARS1, KLF14, RFT1, PPHLN1, PDE2A, SLC30A5, DENND4A, CACNA1C, MAPKAP1, TENM2, GPATCH2, TOMM40, CEP120, DLC1, GEM, AMPD3, FAM193A, CDH11, TTN, PHACTR3, TRIP12, HMGCR, CDC42EP3, FRMD5, CTNNA3, NAV1, SLC44A4, ADAMTS9, WFS1, SLC8A1, TTLL11, SALL1, FARP2, ADD3, MAT2B, TENT5A, TRPM7, MYEOV, MMP16, CA10, CETN3, HLA-DRB1, PLPP3, CACNA1H, MTMR2, PCDH18, PRKD1, FGFR3, IKZF1, IRS1, NCOA7, HTR1E, CCNE1, DNAJC27, ENSA, SMOC1, PLCB1, EPN2, LENG8, MCM9, RBM47, ZNF280D, ARMH3, UBE3C, PCCA, APOLD1, CDH4, PRL, MN1, CELF4, KCNMA1, TBX3, FNDC1, RAP1A, DISP3, FOXO6, MROH9, LYL1, PLCL1, RHBDL3, GRAMD2B, RGS7BP, NCAN, AKR1C4, ISL1, TNKS, SNX31, TNFAIP8, OPCML, DYNC1LI2, TRAPPC9, SLC7A1, NCOR2, FERMT2, CDH2, PURG, OR4C12, RNF168, CYP2U1, TRIM36, CHD6, BICC1, PXMP4, DPYSL2, SH3TC2, LSP1, STK4, DMRTA2, ADAMTSL1, CAD, HLX, NR4A2, COX14, FBXL7, SLC9B1, GIPC2, ZEB2, PCNX1, SHANK3, ZKSCAN1, MYO5B, EXT1, PPFIA2, TSHZ2, CELSR2, APOE, TIE1, ERN1, METTL21A, NADK, DUSP10, FAM91A1, SNRNP70, ATXN2, SPNS1, TMEM72, SGCD, GABRG3, TRPS1, NDUFAF6, SLC20A2, FAM234A, DNAH3, HRCT1, QKI, KL, DBN1, SUGP1, SLC25A26, TNS1, ACADS, WARS2, MPP3, HOXA13, JMJD1C, GOLIM4, ZNF618, GLP2R, OPRD1, TFAP2B, ARHGAP29, TBX20, SLC18A1, CREB1, BRINP1, KLF5, RGS17, FAF1, ADCY9, GORAB, SPMIP3, TCF4, TENT5C, FBN1, XYLT1, DLG1, WNT2B, PSMD7, HELT, RAPGEF5, PCSK9, FOXF1, EHMT2, PDE3B, NR2F2, ZBTB4, TMEM258, GRK1, FGGY, FGFR2, SLC5A1, HMGA1, ZBTB10, RASA2, ABCA10, ATP1B1, CYTH1, MADD, UTRN, BDNF, EFL1, ATG7, IFT88, APOH, RHCG, LILRB2, ZC3H4, KLB, TMEM161B, ANO1, ID4, CALU, MAP4, SLC39A8, GABRA2, CNTN5, CTTNBP2, HHIPL1, PIK3R1, TSLIG3A, C18orf54, KCNK3, ANXA9, CAMK1D, PDLIM5, HNF1B, APOA4, RP1, NPNT, TSPAN16, DAG1, CTNNB1, MC4R, NFE2L1, TH, BACE2, PDXDC1, MMP14, SPTY2D1, SHH, TCERG1L, MAP2K5, STN1, SPHKAP, HIVEP2, OTX2, VRK2, RUNX3, LAMA1, RNF6, SLC4A7, COX6B1, CDC16, PPP2R2A, CDH6, CDC25A, MUC12, TFDP1, PTBP2, CLK3, ZNF507, PTPRD, CNTN3, STYXL1, CADM2, PRR12, YES1, DPYD, NYNRIN, ILRUN, TSPAN9, MZT1, SPON1, CACNG7, ZNF208, NMS, RETREG3, ZC3H11B, ARHGAP27, CELF1, IL5, CAND1, TSHZ1, GPM6A, DAGLA, QSER1, FOXG1, FOXA2, ADD1, HHEX, ANKRD36C, FBXL4, DOCK7, CCDC66, BSND, TAGLN, SRGAP2, CORIN, IGSF11, GPSM1, RBL2, TNS3, ERAP2, EOMES, KLF6, RNASEH2B, QPCTL, NPC1, SLC35F1, INO80, NRXN3, PPP1R1C, MAST4, BCL11A, ZZEF1, CRB1, DPEP1, TSBP1, MYO1F, MNT, KCNC2, PLK2, GJA1, SPRY2, ASB4, HRH1, PCDH17, EYA2, HNF4A, BLID, FADS2, GTF3A, SEMA3C, ANGPTL4, WNT3, PFKFB2, PLXNB2, NECTIN2, ARAP1, CEP164, NEMP2, ZNF335, PRDM16, NF2, MRPS30, GPX1, BARHL2, NMUR2, PTN, IQSEC3, TANK, CAMTA1, TRMT10C, AGBL4, BRCA2, CYP26A1, PROX1, KIF2A, MUC22, KDM5A, RGL3, ST3GAL4, MDM4, FAM241A, TCF21, AUTS2, ADAMTS15, PTK2, BAZ1B, GUCY1A1, GRB10, JRKL, NHLRC2, ADAM10, SBF2, RBMS2, NBEAL1, METTL25B, ZNF423, CALCRL, UBE3B, COBLL1, ASB10, ALDH1A2, PIGL, GIMAP6, BCAT1, FOXD2, CACNB2, NCAM1, LCORL, SETBP1, L2HGDH, CD160, MKLN1, POU3F2, PLA2G6, ADAMTS7, HBS1L
